Paper: PMC7592539 (part 1 of 2)
Source: Rummagene, which extracts columns of genes from supplementary tables. Genes are given as human symbols even where the study used another organism, and not in the table's order.

Column: 12885_2020_7456_MOESM5_ESM.xlsx-Sup_TableS4_DDLPS_amp_genes_con-12q14_1
Caption: genes detected by GISTIC 2.0 with amplification and deletion are listed in supplement Table S2-**S5**  Additional file 5:. Supplementary Table S5. DDLPS_ amplified_gene list in 0.95 confidence level
Genes (202): ACSS3, ACTR6, AGAP2, ALDH1L2, ALX1, AMDHD1, ANKS1B, ANO4, APAF1, APPL2, ARL1, ASCL1, ATP23, ATP2B1, ATXN7L3B, AVIL, AVPR1A, BBS10, BEST3, BLTP3B, BTG1, C12orf42, C12orf56, C12orf75, CAND1, CAPS2, CCDC38, CCDC59, CCER1, CCT2, CDK17, CDK4, CEP290, CEP83, CHPT1, CHST11, CKAP4, CNOT2, CPM, CPSF6, CRADD, CRY1, CSRP2, CTDSP2, CYP27B1, DCN, DEPDC4, DPY19L2, DRAM1, DUSP6, DYRK2, E2F7, EEA1, EEF1AKMT3, EID3, ELK3, EPYC, FAABTP, FGD6, FRS2, GALNT4, GARIN6, GAS2L3, GLIPR1, GLIPR1L1, GLIPR1L2, GLT8D2, GNPTAB, GNS, GRIP1, HAL, HCFC2, HELB, HMGA2, HSP90B1, IFNG, IGF1, IKBIP, IL22, IL26, IRAK3, KCNC2, KCNMB4, KERA, KICS2, KITLG, KRR1, LEMD3, LGR5, LIN7A, LLPH, LRIG3, LRRC10, LRRIQ1, LTA4H, LUM, LYZ, MDM2, METAP2, METTL1, METTL25, MGAT4C, MON2, MRPL42, MSRB3, MTERF2, MYBPC1, MYF5, MYF6, NAP1L1, NAV3, NDUFA12, NEDD1, NFYB, NOPCHAP1, NR1H4, NR2C1, NT5DC3, NTN4, NTS, NUAK1, NUDT4, NUDT4B, NUP107, NUP37, OSBPL8, OTOGL, PAH, PARPBP, PAWR, PHLDA1, PLEKHG7, PLXNC1, PMCH, POC1B, POC1B-GALNT4, POLR3B, PPFIA2, PPM1H, PPP1R12A, PTPRB, PTPRQ, PTPRR, RAB21, RAB3IP, RAP1B, RASSF3, RASSF9, RFX4, RIC8B, RLIG1, RXYLT1, SAXO6, SCYL2, SLC16A7, SLC17A8, SLC25A3, SLC35E3, SLC41A2, SLC5A8, SLC6A15, SNRPF, SOCS2, SPIC, SRGAP1, STAB2, SYCP3, SYT1, TAFA2, TBC1D15, TBC1D30, TBK1, TCP11L2, TDG, THAP2, TMBIM4, TMCC3, TMEM263, TMPO, TMTC2, TMTC3, TPH2, TRHDE, TSFM, TSPAN19, TSPAN31, TSPAN8, TXNRD1, UBE2N, UQCC6, USP15, USP44, UTP20, VEZT, WASHC3, WASHC4, WIF1, XPOT, YEATS4, ZC3H11D, ZDHHC17, ZFC3H1

Column: 12885_2020_7456_MOESM5_ESM.xlsx-Sup_TableS4_DDLPS_amp_genes_con-6q23_3
Caption: genes detected by GISTIC 2.0 with amplification and deletion are listed in supplement Table S2-**S5**  Additional file 5:. Supplementary Table S5. DDLPS_ amplified_gene list in 0.95 confidence level
Genes (260): ABRACL, ADAT2, ADGB, ADGRG6, AFG1L, AHI1, AIG1, AK9, AKAP12, AKAP7, ALDH8A1, AMD1, ARFGEF3, ARG1, ARHGAP18, ARMC2, ASCC3, ASF1A, ATG5, BACH2, BCLAF1, BEND3, C6orf58, CALHM4, CALHM5, CALHM6, CASP8AP2, CCDC170, CCDC28A, CCN2, CCN6, CCNC, CD164, CDC40, CDK19, CENPW, CEP57L1, CEP85L, CITED2, CLDN20, CLVS2, CNKSR3, COL10A1, COQ3, CTAGE9, DCBLD1, DCPH1, DDO, DSE, ECHDC1, ECT2L, ENPP1, ENPP3, EPB41L2, EPHA7, EPM2A, ESR1, EYA4, FABP7, FAM162B, FAM184A, FAM229B, FAXC, FBXL4, FBXO30, FBXO5, FHL5, FIG4, FOXO3, FRK, FUCA2, FUT9, FYN, GINM1, GJA1, GJA10, GOPC, GPR6, GPR63, GPRC6A, GRIK2, GRM1, GTF3C6, HACE1, HBS1L, HDAC2, HDDC2, HEBP2, HECA, HEY2, HINT3, HIVEP2, HS3ST5, HSF2, IFNGR1, IL20RA, IL22RA2, IPCEF1, IYD, KATNA1, KIAA0408, KLHL32, KPNA5, L3MBTL3, LAMA2, LAMA4, LATS1, LIN28B, LRP11, LTV1, MAN1A1, MANEA, MAP3K5, MAP3K7, MAP7, MARCKS, MCHR2, MCM9, MDN1, MED23, METTL24, MICAL1, MMS22L, MOXD1, MTCL3, MTFR2, MTHFD1L, MTRES1, MTRF1L, MYB, MYCT1, NCOA7, NDUFAF4, NHSL1, NKAIN2, NMBR, NR2E1, NT5DC1, NUP43, NUS1, OLIG3, OPRM1, OR2A4, OSTM1, PBOV1, PCMT1, PDE7B, PDSS2, PERP, PEX3, PEX7, PHACTR2, PKIB, PLAGL1, PLEKHG1, PLN, PNISR, POPDC1, POPDC3, POU3F2, PPIL4, PPIL6, PPP1R14C, PRDM1, PRDM13, PREP, PTPRK, QRSL1, RAB32, RAET1E, RAET1G, RAET1L, REPS1, REV3L, RFPL4B, RFX6, RGS17, RMND1, RNF146, RNF217, ROS1, RPF2, RPS12, RSPH4A, RSPO3, RTN4IP1, RWDD1, SAMD3, SAMD5, SASH1, SCAF8, SCML4, SEC63, SERINC1, SESN1, SF3B5, SGK1, SHPRH, SIM1, SLC16A10, SLC18B1, SLC22A16, SLC2A12, SLC35D3, SLC35F1, SLC60A2, SMLR1, SMPD2, SMPDL3A, SNX3, SOBP, STX11, STX7, STXBP5, SUMO4, SYNE1, TAAR1, TAAR2, TAAR5, TAAR6, TAAR8, TAAR9, TAB2, TBC1D32, TBPL1, TCF21, TFB1M, THEMIS, TIAM2, TMEM200A, TMEM244, TNFAIP3, TPD52L1, TRAF3IP2, TRAPPC3L, TRDN, TRMT11, TSPYL1, TSPYL4, TSTD3P, TUBE1, TXLNB, UFL1, ULBP1, ULBP2, ULBP3, USP45, UST, UTRN, VGLL2, VIP, VNN1, VNN2, VTA1, WASF1, ZBTB2, ZBTB24, ZC2HC1B, ZC3H12D, ZUP1

Column: 12885_2020_7456_MOESM5_ESM.xlsx-Sup_TableS4_DDLPS_amp_genes_con-1q21_2
Caption: genes detected by GISTIC 2.0 with amplification and deletion are listed in supplement Table S2-**S5**  Additional file 5:. Supplementary Table S5. DDLPS_ amplified_gene list in 0.95 confidence level
Genes (11): BOLA1, FCGR1A, H2AC18, H2AC20, H2AC21, H2BC18, H2BC21, H3C13, H3C15, H4C14, SV2A

Column: 12885_2020_7456_MOESM5_ESM.xlsx-Sup_TableS4_DDLPS_amp_genes_con-14q32_33
Caption: genes detected by GISTIC 2.0 with amplification and deletion are listed in supplement Table S2-**S5**  Additional file 5:. Supplementary Table S5. DDLPS_ amplified_gene list in 0.95 confidence level
Genes (19): AHNAK2, AKT1, BRF1, BTBD6, CDCA4, CEP170B, CLBA1, CRIP1, CRIP2, GPR132, JAG2, MTA1, NUDT14, PACS2, PLD4, TEDC1, TEX22, TMEM121, ZBTB42

Column: 12885_2020_7456_MOESM5_ESM.xlsx-Sup_TableS4_DDLPS_amp_genes_con-8q12_3
Caption: genes detected by GISTIC 2.0 with amplification and deletion are listed in supplement Table S2-**S5**  Additional file 5:. Supplementary Table S5. DDLPS_ amplified_gene list in 0.95 confidence level
Genes (250): AARD, ABRA, ADCY8, ADHFE1, ANGPT1, ANKRD46, ANXA13, ARFGEF1, ARMC1, ASAP1, ASPH, ATAD2, ATP6V0D2, ATP6V1C1, AZIN1, BAALC, BHLHE22, C8orf34, C8orf44-SGK3, C8orf76, C8orf88, CA1, CA13, CA2, CA3, CALB1, CCNE2, CDH17, CFAP418, CHD7, CHMP4C, CIBAR1, CLVS1, CNBD1, CNGB3, COL14A1, COLEC10, COPS5, COX6C, CPA6, CPNE3, CPQ, CRH, CRISPLD1, CSMD3, CSPP1, CTHRC1, CYP7B1, CYRIB, DCAF13, DCAF4L2, DCSTAMP, DECR1, DEPTOR, DERL1, DNAAF11, DNAJC5B, DPY19L4, DPYS, DSCC1, E2F5, EBAG9, EFR3A, EIF3E, EIF3H, ELOC, EMC2, ENPP2, ENY2, ERICH5, ESRP1, EXT1, EYA1, FABP12, FABP4, FABP5, FABP9, FAM91A1, FBXO32, FBXO43, FER1L6, FSBP, FZD6, GDAP1, GDF6, GEM, GGH, GRHL2, GSDMC, HAS2, HEY1, HHLA1, HNF4G, IL7, IMPA1, INTS8, JPH1, KCNB2, KCNQ3, KCNS2, KCNV1, KLF10, KLHL38, LACTB2, LAPTM4B, LRATD2, LRP12, LRRC69, LRRCC1, LY96, MAL2, MATN2, MCMDC2, MED30, MMP16, MRPL13, MRPS28, MSC, MTBP, MTDH, MTERF3, MTFR1, MTSS1, MYBL1, MYC, NBN, NCALD, NCOA2, NDUFAF6, NDUFB9, NECAB1, NIPAL2, NKAIN3, NSMCE2, NTAQ1, NUDCD1, OC90, ODF1, OSGIN2, OSR2, OTUD6B, OXR1, PABPC1, PAG1, PDE7A, PDP1, PEX2, PHF20L1, PI15, PIP4P2, PKHD1L1, PKIA, PLEKHF2, PMP2, POLR2K, POP1, POU5F1B, PPP1R42, PRDM14, PREX2, PSKH2, PTDSS1, RAD21, RAD54B, RALYL, RBIS, RBM12B, RDH10, RGS22, RIDA, RIMS2, RIPK2, RMDN1, RNF139, RNF19A, RPL30, RPL7, RRM2B, RRS1, RSPO2, RUNX1T1, SACK1A, SAMD12, SBSPON, SDC2, SGK3, SLC10A5, SLC25A32, SLC26A7, SLC30A8, SLC7A13, SLCO5A1, SNTB1, SNX16, SNX31, SPAG1, SQLE, STAU2, STK3, STMN2, SULF1, SYBU, TAF2, TATDN1, TBC1D31, TCF24, TERF1, TG, TMEM64, TMEM65, TMEM67, TMEM70, TMEM71, TMEM74, TNFRSF11B, TP53INP1, TPD52, TRAM1, TRHR, TRIB1, TRIM55, TRIQK, TRPA1, TRPS1, TSPYL5, TTPA, TYW2, UBE2W, UBR5, UQCRB, UTP23, VCPIP1, VIRMA, VPS13B, VXN, WASHC5, WWP1, XKR9, YTHDF3, YWHAZ, ZBTB10, ZC2HC1A, ZFAND1, ZFHX4, ZFPM2, ZHX1, ZHX2, ZNF572, ZNF704, ZNF706

Column: 12885_2020_7456_MOESM5_ESM.xlsx-Sup_TableS4_DDLPS_amp_genes_con-15q23
Caption: genes detected by GISTIC 2.0 with amplification and deletion are listed in supplement Table S2-**S5**  Additional file 5:. Supplementary Table S5. DDLPS_ amplified_gene list in 0.95 confidence level
Genes (16): GLCE, GRAMD2A, KIF23, LARP6, LRRC49, MYO9A, NOX5, NR2E3, PAQR5, PKM, RPLP1, SENP8, THAP10, THSD4, TLE3, UACA

Column: 12885_2020_7456_MOESM5_ESM.xlsx-Sup_TableS4_DDLPS_amp_genes_con-1p35_1
Caption: genes detected by GISTIC 2.0 with amplification and deletion are listed in supplement Table S2-**S5**  Additional file 5:. Supplementary Table S5. DDLPS_ amplified_gene list in 0.95 confidence level
Genes (51): A3GALT2, ADGRB2, AK2, BSDC1, C1orf94, CCDC28B, COL16A1, CSMD2, DCDC2B, DLGAP3, EIF3I, FAM167B, FAM229A, FNDC5, GJA4, GJB3, GJB4, GJB5, HDAC1, HMGB4, HPCA, IQCC, KHDRBS1, KPNA6, LCK, MARCKSL1, NHSL3, PHC2, PTP4A2, RBBP4, RNF19B, S100PBP, SFPQ, SMIM12, SPOCD1, SYNC, TMEM234, TMEM35B, TMEM39B, TMEM54, TRIM62, TSLIG1, TSSK3, TXLNA, YARS1, ZBTB8A, ZBTB8B, ZMYM1, ZMYM6, ZNF362, ZSCAN20

Column: 12885_2020_7456_MOESM4_ESM.xlsx-Sup_TableS3_LMS_del_genes_conf-10q22_1
Caption: Additional file 4: Supplementary Table S4. LMS_deleted_gene list in 0.95 confidence level
Genes (679): A1CF, ABCC2, ABI1, ABLIM1, ABRAXAS2, ACADSB, ACBD5, ACBD7, ACSL5, ACSM6, ACTA2, ACTR1A, ADAM12, ADAM8, ADAMTS14, ADD3, ADGRA1, ADIRF, ADK, ADO, ADRA2A, ADRB1, AFAP1L2, AGAP4, AGAP5, AGAP6, AGAP9, AIFM2, ALDH18A1, ALOX5, ANAPC16, ANK3, ANKRD1, ANKRD16, ANKRD2, ANKRD22, ANKRD26, ANKRD30A, ANKRD30BL, ANTXRL, ANXA11, ANXA7, ANXA8, ANXA8L1, AP3M1, APBB1IP, ARHGAP12, ARHGAP19, ARHGAP21, ARHGAP22, ARID5B, ARL3, ARL5B, ARMC3, ARMH3, ARMS2, AS3MT, ASAH2, ASAH2B, ASCC1, ATAD1, ATE1, ATOH7, ATP5F1C, ATP5MK, ATRNL1, AVPI1, BAG3, BAMBI, BBIP1, BCCIP, BEND7, BICC1, BLNK, BLOC1S2, BMI1, BMPR1A, BMS1, BNIP3, BORCS7, BTAF1, BTBD16, BTRC, BUB3, C10orf105, C10orf120, C10orf143, C10orf53, C10orf62, C10orf67, C10orf71, C10orf88, C10orf90, C10orf95, C1QL3, CABCOCO1, CACNB2, CACUL1, CALHM1, CALHM2, CALHM3, CALY, CAMK1D, CAMK2G, CASP7, CC2D2B, CCAR1, CCDC172, CCDC186, CCDC3, CCDC6, CCDC7, CCNJ, CCNY, CCSER2, CDC123, CDH23, CDHR1, CDK1, CDNF, CELF2, CEP55, CFAP43, CFAP46, CFAP58, CFAP70, CH25H, CHAT, CHCHD1, CHST15, CHST3, CHUK, CISD1, CLRN3, CNNM1, CNNM2, COL13A1, COL17A1, COMMD3, COMMD3-BMI1, COMTD1, COX15, CPEB3, CPN1, CPXM2, CREM, CRTAC1, CSGALNACT2, CSTF2T, CTBP2, CTNNA3, CUBN, CUEDC2, CUL2, CUTC, CUZD1, CWF19L1, CXCL12, CYP17A1, CYP26A1, CYP26C1, CYP2C18, CYP2C19, CYP2C8, CYP2C9, CYP2E1, DCLRE1A, DCLRE1C, DDIT4, DDX21, DDX50, DENND10, DEPP1, DHTKD1, DHX32, DKK1, DLG5, DMBT1, DNA2, DNAJB12, DNAJC1, DNAJC12, DNAJC9, DNMBP, DNTT, DOCK1, DPCD, DPYSL4, DRGX, DUSP29, DUSP5, DUX4, DYDC1, DYDC2, EBF3, EBLN1, ECD, ECHDC3, ECHS1, EDRF1, EEF1AKMT2, EGR2, EIF3A, EIF4EBP2, EIF5AL1, ELOVL3, EMX2, ENKUR, ENO4, ENTPD1, ENTPD7, EPC1, ERCC6, ERLIN1, EXOC6, EXOSC1, FAM107B, FAM13C, FAM149B1, FAM170B, FAM171A1, FAM204A, FAM241B, FAM24A, FAM24B, FAM25A, FAM25C, FAM25G, FAM53B, FANK1, FAS, FBH1, FBXL15, FBXW4, FFAR4, FGF8, FGFBP3, FGFR2, FHIP2A, FOXI2, FRA10AC1, FRAT1, FRAT2, FRG2B, FRMD4A, FRMPD2, FUOM, FXYD4, FZD8, GAD2, GATA3, GBF1, GDF10, GDF2, GFRA1, GHITM, GJD4, GLRX3, GLUD1, GOLGA7B, GOT1, GPAM, GPR158, GPR15LG, GPR26, GPRIN2, GRID1, GRK5, GSTO1, GSTO2, HABP2, HACD1, HECTD2, HELLS, HERC4, HHEX, HIF1AN, HK1, HKDC1, HMX2, HMX3, HNRNPF, HNRNPH3, HOGA1, HPS1, HPS6, HPSE2, HSPA12A, HSPA14, HTR7, HTRA1, IDE, IFIT1, IFIT1B, IFIT2, IFIT3, IFIT5, IKZF5, IL15RA, IL2RA, INA, INPP5A, INPP5F, INSYN2A, IPMK, ITGA8, ITGB1, ITIH2, ITIH5, ITPRIP, JAKMIP3, JCAD, JMJD1C, KAT6B, KAZALD1, KCNIP2, KCNK18, KCNMA1, KIAA1217, KIF11, KIF20B, KIF5B, KIFBP, KIN, KLLN, KNDC1, LBX1, LCOR, LDB1, LDB3, LGI1, LHPP, LIPA, LIPF, LIPJ, LIPK, LIPM, LIPN, LOXL4, LRIT1, LRIT2, LRMDA, LRRC18, LRRC20, LRRC27, LRRTM3, LYZL1, LYZL2, LZTS2, MACROH2A2, MALRD1, MAP3K8, MAPK8, MARVELD1, MASTL, MAT1A, MBL2, MCM10, MCMBP, MCU, MEIG1, MGMT, MICU1, MINDY3, MINPP1, MKI67, MKX, MLLT10, MMP21, MMRN2, MMS19, MORN4, MPP7, MRC1, MRLN, MRPL43, MRPS16, MSMB, MSRB2, MSS51, MTG1, MTPAP, MXI1, MYO3A, MYOF, MYOZ1, MYPN, NANOS1, NCOA4, NDST2, NDUFB8, NEBL, NEURL1, NEUROG3, NFKB2, NHLRC2, NKX1-2, NKX2-3, NKX6-2, NMT2, NOC3L, NODAL, NOLC1, NPFFR1, NPM3, NPS, NPY4R, NRAP, NRBF2, NRG3, NRP1, NSMCE4A, NSUN6, NT5C2, NUDT13, NUDT5, NUTM2A, NUTM2B, NUTM2D, OAT, ODAD2, OGA, OGDHL, OIT3, OLAH, OPALIN, OPN4, OPTN, OR13A1, OTUD1, P4HA1, PALD1, PANK1, PAOX, PAPSS2, PARD3, PARG, PAX2, PBLD, PCBD1, PCDH15, PCGF5, PCGF6, PDCD11, PDCD4, PDE6C, PDLIM1, PDSS1, PDZD7, PDZD8, PFKFB3, PGAM1, PGBD3, PHYH, PHYHIPL, PI4K2A, PIK3AP1, PIP4K2A, PITX3, PKD2L1, PLA2G12B, PLAC9, PLAU, PLCE1, PLEKHA1, PLEKHS1, PLPP4, PLXDC2, PNLIP, PNLIPRP1, PNLIPRP2, PNLIPRP3, POFUT4, POLL, POLR3A, PPA1, PPIF, PPP1R3C, PPP2R2D, PPP3CB, PPRC1, PRAP1, PRDX3, PRF1, PRKCQ, PRKG1, PRLHR, PROSER2, PRPF18, PRTFDC1, PRXL2A, PSAP, PSD, PSTK, PTCHD3, PTEN, PTER, PTF1A, PTPN20, PTPRE, PWWP2B, PYROXD2, R3HCC1L, RAB11FIP2, RAB18, RASGEF1A, RASSF4, RBM17, RBM20, RBP3, RBP4, REEP3, RET, RGR, RGS10, RHOBTB1, RNLS, RPEL1, RPP30, RPP38, RPS24, RRP12, RSU1, RTKN2, RUFY2, SAMD8, SAR1A, SCART1, SCD, SEC23IP, SEC24C, SEC31B, SEC61A2, SEMA4G, SEPHS1, SFMBT2, SFR1, SFRP5, SFTPA1, SFTPA2, SFTPD, SFXN2, SFXN3, SFXN4, SGMS1, SGPL1, SH2D4B, SH3PXD2A, SHLD2, SHOC2, SHTN1, SIRT1, SKIDA1, SLC16A12, SLC16A9, SLC18A2, SLC18A3, SLC25A16, SLC25A28, SLC29A3, SLC35G1, SLC39A12, SLC68A1, SLF2, SLIT1, SLK, SMC3, SMNDC1, SNCG, SORBS1, SORCS1, SORCS3, SPAG6, SPMIP5, SPOCK2, SPRN, SRGN, ST8SIA6, STAM, STAMBPL1, STK32C, STN1, STOX1, SUFU, SUPV3L1, SUV39H2, SVIL, SYCE1, SYNPO2L, SYT15, TACC2, TACR2, TAF3, TAF5, TBATA, TBC1D12, TCERG1L, TCF7L2, TCTN3, TDRD1, TECTB, TET1, TEX36, TFAM, THNSL1, TIAL1, TIMM23, TIMM23B, TLL2, TLX1, TM9SF3, TMEM236, TMEM254, TMEM26, TMEM273, TMEM72, TNKS2, TRDMT1, TRIM8, TRUB1, TSPAN14, TSPAN15, TUBGCP2, TYSND1, UBE2D1, UBTD1, UCMA, UNC5B, UPF2, UROS, USP54, USP6NL, UTF1, VAX1, VCL, VDAC2, VENTX, VIM, VPS26A, VSIR, VSTM4, VTI1A, VWA2, WAC, WAPL, WASHC2A, WASHC2C, WBP1L, WDFY4, WDR11, WNT8B, XPNPEP1, YME1L1, ZCCHC24, ZDHHC16, ZDHHC6, ZEB1, ZFAND4, ZFYVE27, ZMIZ1, ZNF22, ZNF239, ZNF248, ZNF25, ZNF32, ZNF33A, ZNF33B, ZNF365, ZNF37A, ZNF438, ZNF485, ZNF487, ZNF488, ZNF503, ZNF511, ZNF518A, ZRANB1, ZSWIM8, ZWINT

Column: 12885_2020_7456_MOESM4_ESM.xlsx-Sup_TableS3_LMS_del_genes_conf-13q34
Caption: Additional file 4: Supplementary Table S4. LMS_deleted_gene list in 0.95 confidence level
Genes (280): ABCC4, ABHD13, ACOD1, ADPRHL1, AKAP11, ALG11, ALG5, ALOX5AP, AMER2, ANKRD10, ARGLU1, ARHGEF7, ARL11, ATP11A, ATP4B, ATP7B, ATP8A2, B3GLCT, BIVM, BIVM-ERCC5, BORA, BRCA2, C13orf42, CAB39L, CARS2, CBY2, CCDC122, CCDC169, CCDC169-SOHLH2, CCDC70, CCNA1, CDADC1, CDC16, CDK8, CDX2, CHAMP1, CKAP2, CLDN10, CLN5, CLYBL, CNMD, COG3, COG6, COL4A1, COL4A2, COMMD6, CPAP, CPB2, CSNK1A1L, CUL4A, CYSLTR2, DACH1, DAOA, DCLK1, DCT, DCUN1D2, DGKH, DHRS12, DIAPH3, DIS3, DLEU7, DNAJC15, DNAJC3, DOCK9, DZIP1, EBPL, EDNRB, EFNB2, ELF1, ENOX1, EPSTI1, ERCC5, ERICH6B, ESD, EXOSC8, F10, F7, FAM124A, FAM216B, FARP1, FBXL3, FGF14, FLT1, FLT3, FNDC3A, FOXO1, FREM2, FRY, GAS6, GGACT, GPALPP1, GPC5, GPC6, GPR12, GPR18, GPR180, GPR183, GRK1, GRTP1, GSX1, GTF2F2, GTF3A, HMGB1, HNRNPA1L2, HS6ST3, HSPH1, HTR2A, ING1, INTS6, IPO5, IRS2, ITGBL1, ITM2B, KATNAL1, KBTBD6, KBTBD7, KCNRG, KCTD12, KCTD4, KL, KLF12, KLF5, KLHL1, KPNA3, LACC1, LAMP1, LCP1, LHFPL6, LIG4, LMO7, LNX2, LPAR6, LRCH1, LRRC63, LRTM3, MAB21L1, MBNL2, MCF2L, MED4, MEDAG, METTL21C, MLNR, MRPS31, MTIF3, MTMR6, MTRF1, MTUS2, MYCBP2, MYO16, MZT1, N4BP2L1, N4BP2L2, NAA16, NALCN, NALF1, NAXD, NBEA, NDFIP2, NEK3, NEK5, NHLRC3, NUDT15, NUFIP1, NUP58, OBI1, OLFM4, OXGR1, PABPC3, PAN3, PCCA, PCDH17, PCDH20, PCDH8, PCDH9, PCID2, PDS5B, PDX1, PHF11, PIBF1, POGLUT2, POLR1D, POMP, POSTN, POU4F1, PROSER1, PROZ, PRR20A, PRR20B, PRR20C, PRR20D, RAB20, RAP2A, RASA3, RASL11A, RB1, RBM26, RCBTB1, RCBTB2, RFC3, RFXAP, RGCC, RNASEH2B, RNF113B, RNF17, RNF6, RPL21, RUBCNL, RXFP2, SCEL, SERP2, SERPINE3, SERTM1, SETDB2, SHISA2, SIAH3, SLAIN1, SLC10A2, SLC15A1, SLC25A15, SLC25A30, SLC46A3, SLC7A1, SLC9D1, SLITRK1, SLITRK5, SLITRK6, SMAD9, SMIM2, SOHLH2, SOX1, SOX21, SPACA7, SPART, SPRY2, SPRYD7, STARD13, STK24, STOML3, SUCLA2, SUGT1, SUPT20H, TBC1D4, TDRD3, TEX26, TEX29, TEX30, TFDP1, TGDS, THSD1, TM9SF2, TMEM255B, TMEM272, TMTC4, TNFSF11, TNFSF13B, TPP2, TPT1, TRIM13, TRPC4, TSC22D1, TUBGCP3, UBAC2, UBL3, UCHL3, UFM1, UGGT2, UPF3A, URAD, USP12, USPL1, UTP14C, VPS36, VWA8, WASF3, WBP4, WDFY2, ZAR1L, ZC3H13, ZIC2, ZIC5

Column: 12885_2020_7456_MOESM4_ESM.xlsx-Sup_TableS3_LMS_del_genes_conf-17p13_1
Caption: Additional file 4: Supplementary Table S4. LMS_deleted_gene list in 0.95 confidence level
Genes (261): ABR, ACADVL, ACAP1, ADORA2B, ADPRM, AIPL1, ALOX12, ALOX12B, ALOX15, ALOX15B, ALOXE3, ANKFY1, ARHGAP44, ARHGEF15, ARRB2, ASGR1, ASGR2, ASPA, ATP1B2, ATP2A3, AURKB, BACC1, BCL6B, BHLHA9, BORCS6, C17orf100, C17orf107, C1QBP, CAMKK1, CAMTA2, CCDC42, CD68, CDRT15, CDRT4, CENPV, CFAP52, CHD3, CHRNB1, CHRNE, CLDN7, CLEC10A, CLUH, CNTROB, COX10, CRK, CTC1, CTDNEP1, CTNS, CXCL16, CYB5D1, CYB5D2, DERL2, DHRS7C, DHX33, DLG4, DNAH2, DNAH9, DOC2B, DPH1, DVL2, EFNB3, EIF4A1, EIF5A, ELAC2, ELP5, EMC6, ENO3, FBXO39, FBXW10B, FGF11, FXR2, GABARAP, GAS7, GEMIN4, GGT6, GLOD4, GLP2R, GLTPD2, GP1BA, GPS2, GUCY2D, HASPIN, HES7, HIC1, HS3ST3A1, HS3ST3B1, INCA1, INPP5K, ITGAE, KCNAB3, KCTD11, KDM6B, KIAA0753, KIF1C, KRABD2, LIAT1, LOC728392, MAP2K4, MED11, MED31, METTL16, MFSD6L, MINK1, MIS12, MNT, MPDU1, MRM3, MYBBP1A, MYH1, MYH10, MYH13, MYH2, MYH3, MYH4, MYH8, MYO1C, MYOCD, NAA38, NCBP3, NCOR1, NDEL1, NEURL4, NLGN2, NLRP1, NTN1, NUP88, NXN, ODF4, OR1A1, OR1A2, OR1D2, OR1D4, OR1D5, OR1E1, OR1E2, OR1G1, OR3A1, OR3A2, OR3A3, OVCA2, P2RX1, P2RX5, PAFAH1B1, PELP1, PER1, PFAS, PFN1, PHF23, PIGL, PIK3R5, PIK3R6, PIMREG, PIRT, PITPNA, PITPNM3, PLD2, PLSCR3, PMP22, POLR2A, PRPF8, PSMB6, RABEP1, RANGRF, RAP1GAP2, RCVRN, RFLNB, RILP, RNASEK, RNF167, RNF222, RPA1, RPAIN, RPH3AL, RPL26, RTN4RL1, SAT2, SCARF1, SCIMP, SCO1, SENP3, SERPINF1, SERPINF2, SGSM2, SHBG, SHISA6, SHPK, SLC13A5, SLC16A11, SLC16A13, SLC25A11, SLC25A35, SLC2A4, SLC35G6, SLC43A2, SLC52A1, SMG6, SMTNL2, SMYD4, SOX15, SPAG7, SPATA22, SPDYE4, SPEM1, SPEM2, SPNS2, SPNS3, SRR, STX8, TAX1BP3, TBC1D26, TEKT1, TEKT3, TIMM22, TLCD2, TLCD3A, TM4SF5, TMEM102, TMEM107, TMEM220, TMEM238L, TMEM256, TMEM88, TMEM95, TNFSF12, TNFSF12-TNFSF13, TNFSF13, TNK1, TP53, TRAPPC1, TRARG1, TRIM16, TRPV1, TRPV2, TRPV3, TSR1, TTC19, TVP23C, TVP23C-CDRT4, TXNDC17, UBB, UBE2G1, USP43, USP6, VAMP2, VMO1, VPS53, WDR81, WRAP53, WSCD1, XAF1, YBX2, YWHAE, ZBTB4, ZFP3, ZMYND15, ZNF18, ZNF232, ZNF286A, ZNF594, ZSWIM7, ZZEF1

Column: 12885_2020_7456_MOESM4_ESM.xlsx-Sup_TableS3_LMS_del_genes_conf-17q25_3
Caption: Additional file 4: Supplementary Table S4. LMS_deleted_gene list in 0.95 confidence level
Genes (61): ACTG1, ALYREF, ANAPC11, ARHGDIA, ARL16, ASPSCR1, BAHCC1, BAIAP2, CCDC137, CCDC57, CD7, CSNK1D, CYBC1, DCXR, DUS1L, FAAP100, FASN, FN3K, FN3KRP, FOXK2, FSCN2, GCGR, GPS1, HEXD, HGS, LMTK1, LRRC45, MAFG, MCRIP1, METRNL, MRPL12, MYADML2, NARF, NDUFAF8, NOTUM, NPB, NPLOC4, OGFOD3, OXLD1, P4HB, PCYT2, PDE6G, PPP1R27, PVALEF, PYCR1, QTGAL, RAB40B, RAC3, RFNG, SECTM1, SIRT7, SLC16A3, SLC25A10, SLC38A10, TBCD, TEPSIN, TEX19, TSPAN10, UTS2R, WDR45B, ZNF750

Column: 12885_2020_7456_MOESM4_ESM.xlsx-Sup_TableS3_LMS_del_genes_conf-7q36_1
Caption: Additional file 4: Supplementary Table S4. LMS_deleted_gene list in 0.95 confidence level
Genes (67): ABCB8, ABCF2, ACTR3B, ACTR3C, AGAP3, AOC1, ASB10, ASIC3, ATG9B, ATP6V0E2, CDK5, CHPF2, CNPY1, CRYGN, DNAJB6, DPP6, DYNC2I1, EN2, ESYT2, FASTK, GALNT11, GALNTL5, GBX1, GIMAP1, GIMAP1-GIMAP5, GIMAP2, GIMAP4, GIMAP5, GIMAP6, GIMAP7, GIMAP8, HTR5A, INSIG1, KCNH2, KMT2C, KRABD3, LMBR1, LOC728743, LRRC61, MNX1, NCAPG2, NOM1, NOS3, NUB1, PAXIP1, PRKAG2, PTPRN2, RARRES2, RBM33, REPIN1, RHEB, RNF32, SHH, SLC4A2, SMARCD3, TMEM176A, TMEM176B, TMUB1, UBE3C, VIPR2, WDR86, XRCC2, ZNF467, ZNF746, ZNF775, ZNF777, ZNF862

Column: 12885_2020_7456_MOESM4_ESM.xlsx-Sup_TableS3_LMS_del_genes_conf-19q13_43
Caption: Additional file 4: Supplementary Table S4. LMS_deleted_gene list in 0.95 confidence level
Genes (1116): A1BG, ABHD8, ACP4, ACP5, ACP7, ACTL9, ACTMAP, ACTN4, ADGRE2, ADGRE3, ADGRL1, ADM5, AKAP8, AKAP8L, AKT1S1, AKT2, ALDH16A1, ALKBH6, ANGPTL6, ANGPTL8, ANKLE1, ANKRD27, ANO8, AP1M1, AP1M2, AP2A1, AP2S1, APLP1, APOC1, APOC2, APOC4, APOE, ARHGAP33, ARHGAP35, ARHGEF1, ARMC6, ARRDC2, ASF1B, ASPDH, ATF5, ATG4D, ATP13A1, ATP1A3, ATP4A, AURKC, AXL, B3GNT3, B3GNT8, B9D2, BABAM1, BAX, BBC3, BCAM, BCAT2, BCKDHA, BCL2L12, BCL3, BEST2, BICRA, BLOC1S3, BLVRB, BORCS8, BORCS8-MEF2B, BRD4, BRME1, BRSK1, BSPH1, BST2, C19orf12, C19orf18, C19orf33, C19orf38, C19orf44, C19orf47, C19orf53, C19orf67, C19orf73, C19orf81, C19orf84, C5AR1, C5AR2, CA11, CABP5, CACNA1A, CACNG6, CACNG7, CACNG8, CADM4, CALM3, CALR, CALR3, CAPN12, CAPNS1, CARD8, CARM1, CASP14, CATSPERG, CBLC, CC2D1A, CCDC106, CCDC124, CCDC159, CCDC61, CCDC8, CCDC9, CCDC97, CCER2, CCNE1, CCNP, CD177, CD22, CD33, CD37, CD79A, CDC37, CDC42EP5, CDKN2D, CEACAM1, CEACAM16, CEACAM18, CEACAM19, CEACAM20, CEACAM21, CEACAM3, CEACAM4, CEACAM5, CEACAM6, CEACAM7, CEACAM8, CEBPA, CEBPG, CEP89, CERS1, CGB1, CGB2, CGB5, CGB7, CGB8, CHERP, CHMP2A, CHST8, CIB3, CIC, CILP2, CKM, CLASRP, CLC, CLDND2, CLEC11A, CLEC17A, CLIP3, CLPTM1, CNFN, CNN1, CNOT3, COL5A3, COLGALT1, COMP, COPE, COQ8B, COX6B1, COX6B2, COX7A1, CPAMD8, CPT1C, CRLF1, CRTC1, CRX, CTU1, CXCL17, CYP2A13, CYP2A6, CYP2A7, CYP2B6, CYP2F1, CYP2S1, CYP4F11, CYP4F12, CYP4F2, CYP4F22, CYP4F3, CYP4F8, CYTH2, DACT3, DAND5, DBP, DCAF15, DDA1, DDX39A, DDX49, DEDD2, DHDH, DHPS, DHX34, DKKL1, DLL3, DMAC2, DMKN, DMPK, DMRTC2, DMWD, DNAAF3, DNAJB1, DNASE2, DNM2, DNMT1, DOCK6, DPF1, DPRX, DPY19L3, DUXA, DYRK1B, ECH1, ECSIT, EGLN2, EHD2, EID2, EID2B, EIF3G, EIF3K, ELAVL3, ELL, ELOF1, ELSPBP1, EMC10, EML2, EMP3, EPHX3, EPN1, EPOR, EPS15L1, EPS8L1, ERCC1, ERCC2, ERF, ERICH4, ERVV-1, ERVV-2, ETFB, ETHE1, ETV2, EXOC3L2, EXOSC5, F2RL3, FAAP24, FAM187B, FAM32A, FARSA, FBL, FBXL12, FBXO17, FBXO27, FBXO46, FBXW9, FCAR, FCGBP, FCGRT, FCHO1, FDX2, FFAR1, FFAR2, FFAR3, FGF21, FIZ1, FKBP8, FKRP, FLT3LG, FOSB, FOXA3, FPR1, FPR2, FPR3, FTL, FUT1, FUT2, FUZ, FXYD1, FXYD3, FXYD5, FXYD7, GADD45GIP1, GALP, GAPDHS, GARIN5A, GARIN5B, GARRE1, GATAD2A, GCDH, GDF15, GEMIN7, GET3, GFY, GGN, GIPC1, GIPR, GMFG, GMIP, GNG8, GP6, GPATCH1, GPI, GPR32, GPR4, GRAMD1A, GRIK5, GRIN2D, GRWD1, GSK3A, GTPBP3, GYS1, HACL2, HAMP, HAPLN4, HAS1, HAUS5, HAUS8, HCST, HIF3A, HIPK4, HNRNPL, HNRNPUL1, HOMER3, HOOK2, HPN, HRC, HSD17B14, HSH2D, HSPB6, HSPBP1, ICAM1, ICAM3, ICAM4, ICAM5, IER2, IFI30, IFNL1, IFNL2, IFNL3, IFNL4, IGFL1, IGFL2, IGFL3, IGFL4, IGFLR1, IGLON5, IGSF23, IL11, IL12RB1, IL27RA, IL4I1, ILF3, INAFM1, INSL3, IQCN, IRF2BP1, IRF3, IRGC, IRGQ, ISOC2, ISYNA1, ITPKC, IZUMO1, IZUMO2, JAK3, JOSD2, JUNB, JUND, KANK2, KASH5, KCNA7, KCNC3, KCNJ14, KCNK6, KCNN1, KCNN4, KCTD15, KDELR1, KEAP1, KIR2DL1, KIR2DL3, KIR2DL4, KIR2DS4, KIR3DL1, KIR3DL2, KIR3DL3, KIRREL2, KLC3, KLF1, KLF2, KLHL26, KLK1, KLK10, KLK11, KLK12, KLK13, KLK14, KLK15, KLK2, KLK3, KLK4, KLK5, KLK6, KLK7, KLK8, KLK9, KMT2B, KMT5C, KPTN, KRI1, KRTDAP, KXD1, LAIR1, LAIR2, LDLR, LENG1, LENG8, LENG9, LEUTX, LGALS13, LGALS14, LGALS16, LGALS4, LGALS7, LGALS7B, LGI4, LHB, LIG1, LILRA1, LILRA2, LILRA3, LILRA4, LILRA5, LILRA6, LILRB1, LILRB2, LILRB3, LILRB4, LILRB5, LIM2, LIN37, LIN7B, LIPE, LMTK3, LPAR2, LRFN1, LRFN3, LRP3, LRRC25, LRRC4B, LSM14A, LSM4, LSR, LTBP4, LYL1, LYPD3, LYPD4, LYPD5, MAG, MAMSTR, MAN2B1, MAP1S, MAP3K10, MAP4K1, MARK4, MAST1, MAST3, MAU2, MBD3L1, MBOAT7, MED25, MED26, MED29, MEF2B, MEGF8, MEIS3, MIA, MPV17L2, MRI1, MRPL34, MRPL4, MRPS12, MUC16, MVB12A, MYADM, MYBPC2, MYH14, MYO9B, MYPOP, MZF1, NACC1, NANOS2, NANOS3, NAPA, NAPSA, NAT14, NCAN, NCCRP1, NCR1, NDUFA13, NDUFA3, NDUFB7, NECTIN2, NFIX, NFKBIB, NFKBID, NIBAN3, NKG7, NKPD1, NLRP11, NLRP12, NLRP13, NLRP2, NLRP4, NLRP5, NLRP7, NLRP8, NLRP9, NOP53, NOSIP, NOTCH3, NOVA2, NPAS1, NPHS1, NR1H2, NR2C2AP, NR2F6, NTF4, NTN5, NUCB1, NUDT19, NUMBL, NUP62, NWD1, NXNL1, OCEL1, ODAD1, ODAD3, OLFM2, OPA3, OR10H1, OR10H2, OR10H3, OR10H4, OR10H5, OR1I1, OR1M1, OR2Z1, OR7A10, OR7A17, OR7A5, OR7C1, OR7C2, OR7D2, OR7D4, OR7E24, OR7G1, OR7G2, OR7G3, OSCAR, OVOL3, P2RY11, PAF1, PAFAH1B3, PAK4, PALM3, PBX4, PDCD2L, PDCD5, PDE4A, PDE4C, PEG3, PEPD, PGLS, PGLYRP1, PGLYRP2, PGPEP1, PHLDB3, PIH1D1, PIK3R2, PIN1, PINLYP, PKN1, PLA2G4C, PLAUR, PLD3, PLEKHA4, PLEKHF1, PLEKHG2, PLPPR2, PLVAP, PNKP, PNMA8A, PNMA8B, PODNL1, POLD1, POLR1G, POLR2I, POP4, POU2F2, PPAN, PPAN-P2RY11, PPFIA3, PPM1N, PPP1R12C, PPP1R13L, PPP1R14A, PPP1R15A, PPP1R37, PPP2R1A, PPP5C, PPP6R1, PRDX2, PRKACA, PRKCG, PRKCSH, PRKD2, PRMT1, PRODH2, PROSER3, PRPF31, PRR12, PRR19, PRRG2, PRX, PSENEN, PSG1, PSG11, PSG2, PSG3, PSG4, PSG5, PSG6, PSG7, PSG8, PSG9, PSMC4, PSMD8, PTGER1, PTGIR, PTH2, PTOV1, PTPRH, PVR, QPCTL, QTRT1, RAB3A, RAB3D, RAB4B, RAB8A, RABAC1, RAD23A, RASAL3, RASGRP4, RASIP1, RAVER1, RBM42, RCN3, RDH13, RDH8, RELB, REX1BD, RFPL4A, RFPL4AL1, RFX1, RFXANK, RGL3, RGS9BP, RHPN2, RINL, RLN3, RNASEH2A, RPL13A, RPL18, RPL18A, RPL28, RPS11, RPS16, RPS19, RPS5, RPS9, RPSA2, RRAS, RSPH6A, RTBDN, RTN2, RUVBL2, RYR1, S1PR2, S1PR5, SACK1E, SAE1, SAMD1, SAMD4B, SARS2, SBK2, SBK3, SBSN, SCAF1, SCGB2B2, SCN1B, SDHAF1, SELENOV, SELENOW, SERTAD1, SERTAD3, SHANK1, SHFL, SHISA7, SHKBP1, SIGLEC10, SIGLEC11, SIGLEC12, SIGLEC14, SIGLEC16, SIGLEC5, SIGLEC6, SIGLEC7, SIGLEC8, SIGLEC9, SIGLECL1, SIN3B, SIPA1L3, SIRT2, SIX5, SLC17A7, SLC1A5, SLC1A6, SLC25A42, SLC27A1, SLC27A5, SLC35E1, SLC44A2, SLC5A5, SLC6A16, SLC7A10, SLC7A9, SLC8A2, SMARCA4, SMG9, SMIM17, SMIM7, SNRNP70, SNRPA, SNRPD2, SPACA4, SPACA6, SPC24, SPHK2, SPIB, SPINT2, SPRED3, SPTBN4, SRRM5, SSBP4, SSC5D, STRN4, STX10, SUGP1, SUGP2, SULT2A1, SULT2B1, SUPT5H, SWSAP1, SYCE2, SYCN, SYDE1, SYMPK, SYNE4, SYNGR4, SYT3, SYT5, TARM1, TBC1D17, TBCB, TDRD12, TEAD2, TECR, TEKTL1, TEX101, TFPT, TGFB1, THAP8, TIMM29, TIMM50, TM6SF2, TMC4, TMED1, TMEM143, TMEM145, TMEM147, TMEM150B, TMEM160, TMEM161A, TMEM190, TMEM205, TMEM221, TMEM238, TMEM38A, TMEM59L, TMEM86B, TMEM91, TNNI3, TNNT1, TNPO2, TOMM40, TPM4, TPRX1, TRAPPC6A, TRIM28, TRIR, TRMT1, TRPM4, TSEN34, TSHZ3, TSKS, TSLIG3C, TSPAN16, TSSK6, TTC9B, TTYH1, TULP2, TYK2, TYROBP, U2AF1L4, U2AF2, UBA2, UBA52, UBE2M, UBE2S, UBL5, UNC13A, UPF1, UPK1A, UQCRFS1, URI1, USE1, USF2, USHBP1, USP29, VASP, VN1R1, VN1R2, VN1R4, VRK3, VSIG10L, VSTM1, VSTM2B, WDR62, WDR83, WDR83OS, WDR87, WDR88, WIZ, WTIP, XRCC1, YIF1B, YIPF2, YJEFN3, YJU2B, ZBTB32, ZBTB45, ZC3H4, ZFP14, ZFP28, ZFP30, ZFP36, ZFP82, ZGLP1, ZIK1, ZIM2, ZIM3, ZNF100, ZNF101, ZNF112, ZNF114, ZNF121, ZNF132, ZNF134, ZNF135, ZNF136, ZNF14, ZNF146, ZNF154, ZNF155, ZNF160, ZNF17, ZNF175, ZNF177, ZNF180, ZNF181, ZNF20, ZNF208, ZNF211, ZNF221, ZNF222, ZNF223, ZNF224, ZNF225, ZNF226, ZNF227, ZNF229, ZNF230, ZNF233, ZNF234, ZNF235, ZNF253, ZNF254, ZNF256, ZNF257, ZNF260, ZNF264, ZNF266, ZNF274, ZNF28, ZNF283, ZNF284, ZNF285, ZNF296, ZNF30, ZNF302, ZNF304, ZNF317, ZNF320, ZNF324, ZNF324B, ZNF329, ZNF331, ZNF333, ZNF345, ZNF347, ZNF350, ZNF382, ZNF383, ZNF404, ZNF415, ZNF416, ZNF417, ZNF418, ZNF419, ZNF420, ZNF426, ZNF428, ZNF429, ZNF43, ZNF430, ZNF431, ZNF432, ZNF433, ZNF439, ZNF44, ZNF440, ZNF441, ZNF442, ZNF443, ZNF444, ZNF446, ZNF45, ZNF460, ZNF461, ZNF468, ZNF470, ZNF471, ZNF473, ZNF480, ZNF486, ZNF490, ZNF491, ZNF492, ZNF493, ZNF497, ZNF506, ZNF507, ZNF524, ZNF525, ZNF526, ZNF527, ZNF528, ZNF529, ZNF530, ZNF534, ZNF536, ZNF540, ZNF541, ZNF543, ZNF544, ZNF546, ZNF547, ZNF548, ZNF549, ZNF550, ZNF551, ZNF552, ZNF558, ZNF559, ZNF559-ZNF177, ZNF560, ZNF561, ZNF562, ZNF563, ZNF564, ZNF565, ZNF566, ZNF567, ZNF568, ZNF569, ZNF570, ZNF571, ZNF573, ZNF574, ZNF575, ZNF576, ZNF577, ZNF578, ZNF579, ZNF580, ZNF581, ZNF582, ZNF583, ZNF584, ZNF585A, ZNF585B, ZNF586, ZNF587, ZNF587B, ZNF599, ZNF600, ZNF606, ZNF607, ZNF610, ZNF611, ZNF613, ZNF614, ZNF615, ZNF616, ZNF625, ZNF626, ZNF627, ZNF628, ZNF649, ZNF653, ZNF665, ZNF667, ZNF671, ZNF675, ZNF676, ZNF677, ZNF681, ZNF682, ZNF69, ZNF699, ZNF700, ZNF701, ZNF708, ZNF709, ZNF71, ZNF714, ZNF724, ZNF726, ZNF728, ZNF729, ZNF730, ZNF737, ZNF738, ZNF749, ZNF761, ZNF763, ZNF765, ZNF766, ZNF772, ZNF773, ZNF776, ZNF780A, ZNF780B, ZNF784, ZNF787, ZNF790, ZNF791, ZNF792, ZNF793, ZNF799, ZNF8, ZNF805, ZNF808, ZNF813, ZNF814, ZNF816, ZNF816-ZNF321P, ZNF823, ZNF829, ZNF83, ZNF835, ZNF836, ZNF837, ZNF841, ZNF844, ZNF845, ZNF846, ZNF85, ZNF850, ZNF865, ZNF875, ZNF878, ZNF880, ZNF90, ZNF91, ZNF93, ZNF98, ZNF99, ZSCAN1, ZSCAN18, ZSCAN22, ZSCAN4, ZSCAN5A, ZSCAN5B, ZSWIM4, ZSWIM9
